Paper: PMC12433928
Source: Rummagene, which extracts columns of genes from supplementary tables. Genes are given as human symbols even where the study used another organism, and not in the table's order.

Column: 12672_2025_Article_2985.nxml-Table_1-Gene
Genes (9): BLTP3A, CNEP1R1, CSK, MYO5C, NOSIP, OGFRL1, REELD1, RFC5, SUPT4H1

Column: 12672_2025_2985_MOESM1_ESM.pdf-0-Unnamed_0
Genes (18): ARHGAP33, CAPN1, CD38, CELSR3, CYTH3, ELOA, GAS7, IFFO1, IL32, LRRC23, M6PR, MAD1L1, MPO, OSBPL5, RPAP3, SKAP2, ST7L, TSPOAP1

Column: 12672_2025_2985_MOESM1_ESM.pdf-1-OSBPL5
Genes (19): ADAM28, AGPAT4, ARHGAP31, BAK1, CDH1, COL23A1, CTNNA1, DEF6, ENTPD2, GATB, GINM1, ITIH4, LIMA1, LRRC7, NR1H3, OSBPL5, TRAF1, VAMP3, WDR37

Column: 12672_2025_2985_MOESM1_ESM.pdf-2-GATB
Genes (19): BLTP3A, CASP8, CD84, CHI3L2, GATB, HEATR6, IGF2BP2, ISOC1, KLF6, MAST4, MPPED2, NUCKS1, POLB, QSER1, ROGDI, SLK, SREBF1, TBC1D22B, WIPI1

Column: 12672_2025_2985_MOESM1_ESM.pdf-3-IGF2BP2
Genes (18): DHX32, DOP1A, EPB41L3, FMO4, FNDC3B, KCNK6, LAG3, MADCAM1, NLRP1, PILRA, PPIE, RBMS2, SESN1, SH3BP1, SP140, VPS9D1, YPEL3, ZNF671

Column: 12672_2025_2985_MOESM1_ESM.pdf-4-CCDC134
Genes (19): ABHD12, BIK, CCDC134, CEP192, CERK, PCK2, PDGFB, PLEK2, PRMT5, PYGB, RIOK3, RNF24, TCL1A, TNNC2, TPD52L2, TRPC4AP, TSPO, UQCC1, XBP1

Column: 12672_2025_2985_MOESM1_ESM.pdf-5-FGF9
Genes (18): AAGAB, CPQ, CSK, CYB5B, DHRS12, EHD4, GSR, KATNAL1, MAP4K1, MAPK3, MON1B, PIEZO1, RBL2, RGCC, RNF40, SLC7A6, TNFRSF10A, TRIP4

Column: 12672_2025_2985_MOESM1_ESM.pdf-6-FCGRT
Genes (19): BRAT1, CCSER2, CD33, FCGRT, GARS1, GIT1, GSDME, GTPBP4, HIBADH, HOXA5, IQCE, KANK1, LFNG, RABAC1, SFXN3, STN1, ZFAND5, ZNF175, ZNF85

Column: 12672_2025_2985_MOESM1_ESM.pdf-7-FBXL20
Genes (19): ACCS, ASF1A, B3GAT1, BLMH, C12orf57, CAMTA2, CDKN1B, COPS7A, DSE, FBXL20, KCTD10, PRKAB1, RAD51C, RAI1, RFC5, RGS9, SELPLG, TBC1D30, VPS29

Column: 12672_2025_2985_MOESM1_ESM.pdf-8-ASF1A
Genes (20): ABCC5, ASF1A, BCL6, BYSL, CBLB, CLK4, DNPH1, DUSP22, E2F3, FBRSL1, FN1, GGCX, IL1R2, NNT, OTX1, POMC, PPP2R5D, SENP6, SLC1A4, TRAK2

Column: 12672_2025_2985_MOESM1_ESM.pdf-9-TRAK2
Genes (20): ALMS1, CNTRL, FAAH, GBP1, KDSR, KIAA2013, KLHL12, LDAH, MLH3, NEK6, NSUN4, PKD2, PRDX1, PRG4, RCAN3, RPA2, SCP2, SMG7, TRAK2, VAMP8

Column: 12672_2025_2985_MOESM1_ESM.pdf-10-MLH3
Genes (19): BTN2A2, CYSTM1, H2BC11, HVCN1, HYCC1, MLH3, OGFRL1, PCMT1, PEX6, PPP4R4, PYROXD2, RRP36, RUNX2, STAMBP, WDR11, WFDC3, YPEL5, ZFP30, ZMIZ2

Column: 12672_2025_2985_MOESM1_ESM.pdf-11-RUNX2
Genes (19): ACTN4, ATP13A4, CANX, COX6B1, FBXL16, HIP1, IFI6, KNSTRN, KTN1, METTL26, MYO5C, POR, RUNX2, STK33, SUMF2, THEMIS2, TMOD2, VASP, XRCC3

Column: 12672_2025_2985_MOESM1_ESM.pdf-12-THEMIS2
Genes (19): ARF3, BIVM, DSC2, DSTYK, ECHDC3, IL2RA, LGALS3, MORC2, NAPG, PSME3, RFTN1, RPA1, RSAD2, SHFL, SPIRE1, THEMIS2, THUMPD3, TMEM106C, TMTC1

Column: 12672_2025_2985_MOESM1_ESM.pdf-13-BIVM
Genes (18): ANKRD36, ANXA1, ARHGAP32, BORA, CYP27A1, IL11RA, ISCA1, LAMC1, MED4, MICAL1, MPHOSPH6, MTCH1, P2RX4, POLR1E, RTP4, TMEM60, TOR1A, VARS2

Column: 12672_2025_2985_MOESM1_ESM.pdf-14-ARRB1
Genes (19): ARRB1, CERS5, CPNE8, DEF8, ERP27, GALNT6, GLCE, HERC5, ITGB7, KSR1, PEX5, PPCDC, SCAMP2, SENP7, SLC5A6, SLC7A1, SRP14, SUOX, TGS1

Column: 12672_2025_2985_MOESM1_ESM.pdf-15-KSR1
Genes (20): ADGRG7, AMT, ARHGEF19, ARK2C, ARSG, DPEP3, KSR1, NFKBIE, NICN1, NOSIP, NPEPPS, PLA2G7, PRUNE1, SLC16A3, SLC27A3, SSH2, TMEM91, TRAPPC14, USP53, UTP4

Column: 12672_2025_2985_MOESM1_ESM.pdf-16-TRIM4
Genes (19): C9orf72, CDC42EP2, CDKN2B, FAM177A1, GSN, PAK1, PDCD4, PLCH2, PTGES, RGS18, SAV1, SEC24D, SERPING1, SLC25A37, TACC1, TCF7L2, TMEM45B, TRIM4, WWC2

Column: 12672_2025_2985_MOESM1_ESM.pdf-17-SAV1
Genes (19): ADAMTS1, AK9, CC2D1B, DRAM2, FLCN, LARP1, LRRK1, MED21, MS4A1, PDK1, PFKM, PLEKHH2, POC5, RHOC, RPL30, SAV1, SETD9, SLC7A7, ZDHHC7

Column: 12672_2025_2985_MOESM1_ESM.pdf-18-MS4A1
Genes (20): ACP6, ADGRG5, BICDL2, BNIPL, CBR3, CDC42SE2, H4C8, IWS1, JAML, LMNA, LRRC14, MS4A1, PADI4, PGAP3, PM20D1, RPL8, SANBR, SCGB3A1, SH2B2, SLC45A3

Column: 12672_2025_2985_MOESM1_ESM.pdf-19-IWS1
Genes (20): APEH, BRI3, CAMP, CDC42EP3, CTSB, DAGLB, EBF1, F2RL1, GPR155, IWS1, RAD21, RPL9, RPN1, RYBP, SAMD3, SHISA5, SMIM14, SNIP1, TIPARP, TMEM79

Column: 12672_2025_2985_MOESM1_ESM.pdf-20-RAD21
Genes (19): AKTIP, ARHGEF40, BORCS7, CASP7, CUL5, DIS3L, DPCD, LRR1, MBD6, NKX3-1, NSMF, RAD21, RCCD1, RPP25L, RRM1, TEF, TMEM63C, WEE1, ZNF668

Column: 12672_2025_2985_MOESM1_ESM.pdf-21-ZNF668
Genes (18): AHSP, CACNB3, CD320, GATAD2A, GNG8, LTBP3, MAT2A, NT5DC2, PNOC, PPP1R14A, RNASE3, SPINT2, TMC4, TNXB, TUBA1C, WDR81, YIF1B, ZNF668

Column: 12672_2025_2985_MOESM1_ESM.pdf-22-AHSP
Genes (20): AHSP, ARHGAP1, BANF1, C12orf76, CATSPER1, CHD7, GOLGB1, HSPA6, IQCB1, KRT86, LEMD3, MAP3K11, PARP15, RNASEH2C, SLFN11, SNTG2, TRAPPC1, TRIB1, TRIM8, ZNF318

Column: 12672_2025_2985_MOESM1_ESM.pdf-23-BANF1
Genes (17): BANF1, FCER1A, FUCA1, H2BC4, JAKMIP2, KCTD2, MAF, MYADM, NECTIN3, NSUN3, PCED1B, SLC36A4, SVBP, TMEM107, UBQLNL, ZNF135, ZNF154

Column: 12672_2025_2985_MOESM1_ESM.pdf-24-KCTD2
Genes (21): ADAP2, ADGRG3, BACE2, BRI3BP, GPR19, H2AC25, H2BC21, KCTD2, LIMK2, MUC1, NDUFA12, NPIPA1, NPIPA5, RBM43, RPH3AL, SF3A3, TSSC4, UBA7, VPS33B, ZNF101, ZNF875

Column: 12672_2025_2985_MOESM1_ESM.pdf-25-MUC1
Genes (20): AFAP1, BTLA, BTN3A2, CARD9, CD300LF, CFAP119, ESPN, HYAL3, LIAT1, MT1X, MUC1, NCOR2, NPIPB4, SETD4, SLX4, SPATS2L, TOMM7, ZKSCAN3, ZKSCAN4, ZNF107

Column: 12672_2025_2985_MOESM1_ESM.pdf-26-TOMM7
Genes (20): APRT, CASP4, CFD, CIPC, DENND4B, ENTPD6, HIBCH, HNRNPAB, KLHL14, L3MBTL3, MAP3K5, MRPL21, PGAP1, PLCG2, STMN3, TMEM184B, TOMM7, ZNF418, ZNF585A, ZNF841

Column: 12672_2025_2985_MOESM1_ESM.pdf-27-L3MBTL3
Genes (13): AGAP6, AGER, CNEP1R1, HLA-G, HSPA1B, IFIT1B, L3MBTL3, PBX2, PJA2, TAP2, TECPR1, TRIM10, ZNF814

Column: 12672_2025_2985_MOESM1_ESM.pdf-28-CNEP1R1
Genes (12): AS3MT, C4B, CNEP1R1, DYNLT2B, EML6, HLA-A, NAXD, PPP3R1, SLC48A1, SMN2, STARD10, SUPT4H1

Column: 12672_2025_2985_MOESM1_ESM.pdf-32-Exposure
Genes (62): ADAM28, AGPAT4, ARHGAP31, ARHGAP33, BAK1, BLTP3A, CAPN1, CASP8, CD38, CD84, CDH1, CELSR3, CHI3L2, COL23A1, CTNNA1, CYTH3, DEF6, DOP1A, ELOA, ENTPD2, EPB41L3, FMO4, FNDC3B, GAS7, GATB, GINM1, HEATR6, IFFO1, IGF2BP2, IL32, ISOC1, ITIH4, KLF6, LIMA1, LRRC23, LRRC7, M6PR, MAD1L1, MAST4, MPO, MPPED2, NR1H3, NUCKS1, OSBPL5, POLB, QSER1, RBMS2, ROGDI, RPAP3, SESN1, SKAP2, SLK, SP140, SREBF1, ST7L, TBC1D22B, TRAF1, TSPOAP1, VAMP3, VPS9D1, WDR37, WIPI1

Column: 12672_2025_2985_MOESM1_ESM.pdf-33-ZNF671
Genes (66): AAGAB, ABHD12, BIK, BRAT1, CCDC134, CCSER2, CD33, CEP192, CERK, CPQ, CSK, CYB5B, DHRS12, DHX32, EHD4, FCGRT, FGF9, GARS1, GIT1, GSDME, GSR, GTPBP4, HIBADH, HOXA5, IQCE, KANK1, KATNAL1, KCNK6, LAG3, LFNG, MADCAM1, MAP4K1, MAPK3, MON1B, NLRP1, PCK2, PDGFB, PIEZO1, PILRA, PLEK2, PPIE, PRMT5, PYGB, RABAC1, RBL2, RGCC, RIOK3, RNF24, RNF40, SFXN3, SH3BP1, SLC7A6, STN1, TCL1A, TNFRSF10A, TNNC2, TPD52L2, TRIP4, TRPC4AP, TSPO, UQCC1, XBP1, YPEL3, ZFAND5, ZNF175, ZNF85

Column: 12672_2025_2985_MOESM1_ESM.pdf-34-FBXL20
Genes (66): ABCC5, ACCS, ALMS1, ASF1A, B3GAT1, BCL6, BLMH, BYSL, C12orf57, CAMTA2, CBLB, CDKN1B, CLK4, CNTRL, COPS7A, CYSTM1, DNPH1, DSE, DUSP22, E2F3, FAAH, FBRSL1, FN1, GBP1, GGCX, HYCC1, IL1R2, KCTD10, KDSR, KIAA2013, KLHL12, LDAH, MLH3, NEK6, NNT, NSUN4, OGFRL1, OTX1, PCMT1, PKD2, POMC, PPP2R5D, PPP4R4, PRDX1, PRG4, PRKAB1, PYROXD2, RAD51C, RAI1, RCAN3, RFC5, RGS9, RPA2, SCP2, SELPLG, SENP6, SLC1A4, SMG7, TBC1D30, TRAK2, VAMP8, VPS29, WDR11, YPEL5, ZFP30, ZMIZ2

Column: 12672_2025_2985_MOESM1_ESM.pdf-35-HVCN1
Genes (66): ACTN4, ANKRD36, ANXA1, ARF3, ARHGAP32, ARRB1, ATP13A4, BIVM, BORA, BTN2A2, CANX, COX6B1, CYP27A1, DSC2, DSTYK, ECHDC3, FBXL16, GLCE, H2BC11, HIP1, IFI6, IL11RA, IL2RA, ISCA1, KNSTRN, KTN1, LAMC1, LGALS3, MED4, METTL26, MICAL1, MORC2, MPHOSPH6, MTCH1, MYO5C, NAPG, P2RX4, PEX6, POLR1E, POR, PSME3, RFTN1, RPA1, RRP36, RSAD2, RTP4, RUNX2, SENP7, SHFL, SLC5A6, SPIRE1, STAMBP, STK33, SUMF2, TGS1, THEMIS2, THUMPD3, TMEM106C, TMEM60, TMOD2, TMTC1, TOR1A, VARS2, VASP, WFDC3, XRCC3

Column: 12672_2025_2985_MOESM1_ESM.pdf-36-PPCDC
Genes (66): ADAMTS1, ADGRG7, AK9, AMT, ARHGEF19, ARK2C, ARSG, C9orf72, CC2D1B, CDC42EP2, CDKN2B, CERS5, CPNE8, DEF8, DPEP3, ERP27, FAM177A1, FLCN, GALNT6, GSN, HERC5, ITGB7, KSR1, LARP1, LRRK1, MED21, NFKBIE, NICN1, NOSIP, NPEPPS, PAK1, PDCD4, PDK1, PEX5, PFKM, PLA2G7, PLCH2, PLEKHH2, POC5, PRUNE1, PTGES, RGS18, RHOC, SAV1, SCAMP2, SEC24D, SERPING1, SETD9, SLC16A3, SLC25A37, SLC27A3, SLC7A1, SLC7A7, SRP14, SSH2, SUOX, TACC1, TCF7L2, TMEM45B, TMEM91, TRAPPC14, TRIM4, USP53, UTP4, WWC2, ZDHHC7

Column: 12672_2025_2985_MOESM1_ESM.pdf-37-DRAM2
Genes (66): ACP6, ADGRG5, AKTIP, APEH, ARHGEF40, BICDL2, BNIPL, BORCS7, BRI3, CACNB3, CAMP, CASP7, CBR3, CDC42EP3, CDC42SE2, CTSB, CUL5, DAGLB, DIS3L, DPCD, EBF1, F2RL1, GATAD2A, GNG8, GPR155, H4C8, IWS1, JAML, LMNA, LRR1, LRRC14, MBD6, MS4A1, NKX3-1, NSMF, PADI4, PGAP3, PM20D1, PPP1R14A, RAD21, RCCD1, RPL30, RPL8, RPL9, RPN1, RPP25L, RRM1, RYBP, SAMD3, SANBR, SCGB3A1, SH2B2, SHISA5, SLC45A3, SMIM14, SNIP1, SPINT2, TEF, TIPARP, TMC4, TMEM63C, TMEM79, TUBA1C, WEE1, YIF1B, ZNF668

Column: 12672_2025_2985_MOESM1_ESM.pdf-38-WDR81
Genes (61): ADAP2, ADGRG3, AHSP, ARHGAP1, BACE2, BANF1, C12orf76, CATSPER1, CD320, CHD7, FCER1A, FUCA1, GOLGB1, GPR19, H2AC25, H2BC21, H2BC4, HSPA6, IQCB1, JAKMIP2, KCTD2, KRT86, LEMD3, LIMK2, LTBP3, MAF, MAP3K11, MAT2A, MYADM, NDUFA12, NECTIN3, NPIPA1, NPIPA5, NSUN3, NT5DC2, PARP15, PCED1B, PNOC, RBM43, RNASE3, RNASEH2C, RPH3AL, SF3A3, SLC36A4, SLFN11, SNTG2, SVBP, TMEM107, TNXB, TRAPPC1, TRIB1, TRIM8, TSSC4, UBA7, UBQLNL, VPS33B, ZNF101, ZNF135, ZNF154, ZNF318, ZNF875

Column: 12672_2025_2985_MOESM1_ESM.pdf-39-BRI3BP
Genes (54): AFAP1, AGAP6, AGER, APRT, BTLA, BTN3A2, CARD9, CASP4, CD300LF, CFAP119, CFD, CIPC, CNEP1R1, DENND4B, ENTPD6, ESPN, HIBCH, HLA-A, HLA-G, HNRNPAB, HSPA1B, HYAL3, IFIT1B, KLHL14, L3MBTL3, LIAT1, MAP3K5, MRPL21, MT1X, MUC1, NCOR2, NPIPB4, PBX2, PGAP1, PJA2, PLCG2, SETD4, SLC48A1, SLX4, SMN2, SPATS2L, STMN3, TAP2, TECPR1, TMEM184B, TOMM7, TRIM10, ZKSCAN3, ZKSCAN4, ZNF107, ZNF418, ZNF585A, ZNF814, ZNF841

Column: 12672_2025_2985_MOESM1_ESM.pdf-41-Exposure
Genes (26): ADAM28, AGPAT4, ARHGAP31, ARHGAP33, BAK1, CAPN1, CD38, CDH1, CELSR3, CYTH3, DEF6, ELOA, GAS7, IFFO1, IL32, LRRC23, LRRC7, M6PR, MAD1L1, MPO, NR1H3, OSBPL5, RPAP3, SKAP2, ST7L, TSPOAP1

Column: 12672_2025_2985_MOESM1_ESM.pdf-42-CTNNA1
Genes (28): BLTP3A, CASP8, CD84, CHI3L2, COL23A1, CTNNA1, ENTPD2, GATB, GINM1, HEATR6, IGF2BP2, ISOC1, ITIH4, KLF6, LIMA1, MAST4, MPPED2, NUCKS1, POLB, QSER1, ROGDI, SLK, SREBF1, TBC1D22B, TRAF1, VAMP3, WDR37, WIPI1

Column: 12672_2025_2985_MOESM1_ESM.pdf-43-VPS9D1
Genes (28): BIK, CCDC134, CERK, DHX32, DOP1A, EPB41L3, FMO4, FNDC3B, KCNK6, LAG3, MADCAM1, NLRP1, PCK2, PDGFB, PILRA, PLEK2, PPIE, PRMT5, RBMS2, SESN1, SH3BP1, SP140, TCL1A, TSPO, VPS9D1, XBP1, YPEL3, ZNF671

Column: 12672_2025_2985_MOESM1_ESM.pdf-44-TRPC4AP
Genes (29): AAGAB, ABHD12, CEP192, CPQ, CSK, CYB5B, DHRS12, EHD4, FCGRT, FGF9, GSR, KATNAL1, MAP4K1, MAPK3, MON1B, PIEZO1, PYGB, RBL2, RGCC, RIOK3, RNF24, RNF40, SLC7A6, TNFRSF10A, TNNC2, TPD52L2, TRIP4, TRPC4AP, UQCC1

Column: 12672_2025_2985_MOESM1_ESM.pdf-45-CD33
Genes (29): ACCS, B3GAT1, BLMH, BRAT1, CAMTA2, CCSER2, CD33, FBXL20, GARS1, GIT1, GSDME, GTPBP4, HIBADH, HOXA5, IQCE, KANK1, KCTD10, LFNG, RABAC1, RAD51C, RAI1, RGS9, SELPLG, SFXN3, STN1, VPS29, ZFAND5, ZNF175, ZNF85

Column: 12672_2025_2985_MOESM1_ESM.pdf-46-VPS29
Genes (28): ABCC5, ALMS1, ASF1A, BCL6, BYSL, C12orf57, CBLB, CDKN1B, CLK4, COPS7A, DNPH1, DSE, DUSP22, E2F3, FBRSL1, FN1, GGCX, IL1R2, NNT, OTX1, POMC, PPP2R5D, PRKAB1, RFC5, SENP6, SLC1A4, TBC1D30, TRAK2

Column: 12672_2025_2985_MOESM1_ESM.pdf-47-SCP2
Genes (29): CNTRL, CYSTM1, FAAH, GBP1, HVCN1, HYCC1, KDSR, KIAA2013, KLHL12, LDAH, MLH3, NEK6, NSUN4, OGFRL1, PCMT1, PKD2, PPP4R4, PRDX1, PRG4, PYROXD2, RCAN3, RPA2, SCP2, SMG7, VAMP8, WDR11, YPEL5, ZFP30, ZMIZ2

Column: 12672_2025_2985_MOESM1_ESM.pdf-48-HVCN1
Genes (28): ACTN4, ATP13A4, BTN2A2, CANX, COX6B1, FBXL16, H2BC11, HIP1, IFI6, KNSTRN, KTN1, METTL26, MYO5C, PEX6, POR, PSME3, RFTN1, RRP36, RUNX2, SHFL, STAMBP, STK33, SUMF2, THEMIS2, TMOD2, VASP, WFDC3, XRCC3

Column: 12672_2025_2985_MOESM1_ESM.pdf-49-PSME3
Genes (28): ANKRD36, ANXA1, ARF3, ARHGAP32, BIVM, BORA, CYP27A1, DSC2, DSTYK, ECHDC3, IL2RA, ISCA1, LAMC1, LGALS3, MED4, MICAL1, MORC2, MPHOSPH6, NAPG, P2RX4, RPA1, RSAD2, RTP4, SPIRE1, THUMPD3, TMEM106C, TMEM60, TMTC1

Column: 12672_2025_2985_MOESM1_ESM.pdf-50-RTP4
Genes (28): ARRB1, CERS5, CPNE8, DEF8, DPEP3, ERP27, GALNT6, GLCE, HERC5, IL11RA, ITGB7, KSR1, MTCH1, NPEPPS, PEX5, POLR1E, PPCDC, SCAMP2, SENP7, SLC5A6, SLC7A1, SRP14, SSH2, SUOX, TGS1, TOR1A, UTP4, VARS2

Column: 12672_2025_2985_MOESM1_ESM.pdf-51-ARSG
Genes (29): ADGRG7, AMT, ARHGEF19, ARK2C, ARSG, C9orf72, CDC42EP2, CDKN2B, GSN, NFKBIE, NICN1, NOSIP, PAK1, PDCD4, PLA2G7, PLCH2, PRUNE1, PTGES, RGS18, SERPING1, SLC16A3, SLC25A37, SLC27A3, TACC1, TCF7L2, TMEM91, TRAPPC14, TRIM4, USP53

Column: 12672_2025_2985_MOESM1_ESM.pdf-52-RGS18
Genes (28): ADAMTS1, AK9, CBR3, CC2D1B, CDC42SE2, DRAM2, FAM177A1, FLCN, H4C8, LARP1, LRRK1, MED21, MS4A1, PADI4, PDK1, PFKM, PLEKHH2, POC5, RHOC, RPL30, SAV1, SEC24D, SETD9, SLC45A3, SLC7A7, TMEM45B, WWC2, ZDHHC7

Column: 12672_2025_2985_MOESM1_ESM.pdf-53-PADI4
Genes (29): ACP6, ADGRG5, APEH, BICDL2, BNIPL, CAMP, CDC42EP3, EBF1, F2RL1, GPR155, IWS1, JAML, LMNA, LRRC14, PGAP3, PM20D1, RPL8, RPL9, RPN1, RYBP, SAMD3, SANBR, SCGB3A1, SH2B2, SHISA5, SMIM14, SNIP1, TIPARP, TMEM79

Column: 12672_2025_2985_MOESM1_ESM.pdf-54-SAMD3
Genes (28): AKTIP, ARHGEF40, BORCS7, BRI3, CACNB3, CASP7, CTSB, CUL5, DAGLB, DIS3L, DPCD, GATAD2A, GNG8, LRR1, MBD6, NKX3-1, NSMF, PPP1R14A, RAD21, RCCD1, RPP25L, RRM1, TEF, TMC4, TMEM63C, TUBA1C, WEE1, ZNF668

Column: 12672_2025_2985_MOESM1_ESM.pdf-55-PPP1R14A
Genes (27): AHSP, C12orf76, CD320, CHD7, GOLGB1, HSPA6, IQCB1, KRT86, LEMD3, LTBP3, MAP3K11, MAT2A, NT5DC2, PARP15, PNOC, RNASE3, RNASEH2C, SLFN11, SNTG2, SPINT2, TNXB, TRAPPC1, TRIB1, TRIM8, WDR81, YIF1B, ZNF318

Column: 12672_2025_2985_MOESM1_ESM.pdf-56-C12orf76
Genes (25): ARHGAP1, BACE2, BANF1, CATSPER1, FCER1A, FUCA1, H2AC25, H2BC4, JAKMIP2, KCTD2, MAF, MYADM, NECTIN3, NSUN3, PCED1B, RPH3AL, SLC36A4, SVBP, TMEM107, UBA7, UBQLNL, ZNF101, ZNF135, ZNF154, ZNF875

Column: 12672_2025_2985_MOESM1_ESM.pdf-57-LIMK2
Genes (30): ADAP2, ADGRG3, BRI3BP, BTLA, BTN3A2, CARD9, CD300LF, CFAP119, ESPN, GPR19, H2BC21, HYAL3, LIAT1, LIMK2, MT1X, MUC1, NDUFA12, NPIPA1, NPIPA5, NPIPB4, RBM43, SETD4, SF3A3, SLX4, SPATS2L, TSSC4, VPS33B, ZKSCAN3, ZKSCAN4, ZNF107

Column: 12672_2025_2985_MOESM1_ESM.pdf-58-ZNF107
Genes (27): AFAP1, AGAP6, APRT, CASP4, CFD, CIPC, DENND4B, ENTPD6, HIBCH, HNRNPAB, IFIT1B, KLHL14, L3MBTL3, MAP3K5, MRPL21, NCOR2, PBX2, PGAP1, PJA2, PLCG2, STMN3, TAP2, TMEM184B, TOMM7, ZNF418, ZNF585A, ZNF841

Column: 12672_2025_2985_MOESM1_ESM.pdf-59-AGER
Genes (16): AGER, AS3MT, CNEP1R1, DYNLT2B, EML6, HLA-A, HLA-G, HSPA1B, NAXD, SLC48A1, SMN2, STARD10, SUPT4H1, TECPR1, TRIM10, ZNF814

Column: 12672_2025_2985_MOESM1_ESM.pdf-62-Unnamed_0
Genes (11): ADAM28, BAK1, BLTP3A, COL23A1, ITIH4, MPO, POLB, TBC1D22B, VAMP3, WIPI1, ZNF671

Column: 12672_2025_2985_MOESM1_ESM.pdf-63-ZNF671
Genes (13): BIK, CAMTA2, CCSER2, CSK, HIBADH, KCNK6, LFNG, RABAC1, RFC5, RGS9, RNF40, TSPO, ZNF671

Column: 12672_2025_2985_MOESM1_ESM.pdf-64-RFC5
Genes (12): BTN2A2, CLK4, GGCX, H2BC11, NNT, NSUN4, OGFRL1, PRKAB1, PYROXD2, RFC5, STAMBP, ZFP30

Column: 12672_2025_2985_MOESM1_ESM.pdf-65-H2BC11
Genes (12): ARHGAP32, CYP27A1, H2BC11, LAMC1, MPHOSPH6, MTCH1, MYO5C, RPA1, SCAMP2, SRP14, TGS1, TMEM91

Column: 12672_2025_2985_MOESM1_ESM.pdf-66-TMEM91
Genes (12): AK9, CDC42EP2, DRAM2, NOSIP, PDCD4, PDK1, PFKM, SEC24D, SETD9, TCF7L2, TMEM91, ZDHHC7

Column: 12672_2025_2985_MOESM1_ESM.pdf-67-DRAM2
Genes (12): AKTIP, APEH, CBR3, CDC42EP3, CDC42SE2, DAGLB, EBF1, MBD6, RNASEH2C, SMIM14, TMEM79, YIF1B

Column: 12672_2025_2985_MOESM1_ESM.pdf-68-RNASEH2C
Genes (13): BACE2, BRI3BP, CATSPER1, CFAP119, DENND4B, ENTPD6, HNRNPAB, KCTD2, MRPL21, SLC36A4, STMN3, SVBP, ZNF875

Column: 12672_2025_2985_MOESM1_ESM.pdf-69-DENND4B
Genes (6): CNEP1R1, DENND4B, HLA-A, PBX2, REELD1, SUPT4H1

Column: 12672_2025_2985_MOESM1_ESM.pdf-70-Exposure
Genes (62): ADAM28, AK9, APEH, ARHGAP32, BAK1, BIK, BLTP3A, BTN2A2, CAMTA2, CBR3, CCSER2, CDC42EP2, CDC42EP3, CDC42SE2, CLK4, COL23A1, CSK, CYP27A1, DRAM2, GGCX, H2BC11, HIBADH, ITIH4, KCNK6, LAMC1, LFNG, MPHOSPH6, MPO, MTCH1, MYO5C, NNT, NOSIP, NSUN4, OGFRL1, PDCD4, PDK1, PFKM, POLB, PRKAB1, PYROXD2, RABAC1, RFC5, RGS9, RNF40, RPA1, SCAMP2, SEC24D, SETD9, SMIM14, SRP14, STAMBP, TBC1D22B, TCF7L2, TGS1, TMEM79, TMEM91, TSPO, VAMP3, WIPI1, ZDHHC7, ZFP30, ZNF671

Column: 12672_2025_2985_MOESM1_ESM.pdf-71-EBF1
Genes (23): AKTIP, BACE2, BRI3BP, CATSPER1, CFAP119, CNEP1R1, DAGLB, DENND4B, ENTPD6, HLA-A, HNRNPAB, KCTD2, MBD6, MRPL21, PBX2, REELD1, RNASEH2C, SLC36A4, STMN3, SUPT4H1, SVBP, YIF1B, ZNF875

Column: 12672_2025_2985_MOESM1_ESM.pdf-72-Exposure
Genes (26): ADAM28, BAK1, BIK, BLTP3A, CAMTA2, CCSER2, CLK4, COL23A1, CSK, HIBADH, ITIH4, KCNK6, LFNG, MPO, NNT, POLB, PRKAB1, RABAC1, RFC5, RGS9, RNF40, TBC1D22B, TSPO, VAMP3, WIPI1, ZNF671

Column: 12672_2025_2985_MOESM1_ESM.pdf-73-GGCX
Genes (28): AK9, ARHGAP32, BTN2A2, CDC42EP2, CYP27A1, GGCX, H2BC11, LAMC1, MPHOSPH6, MTCH1, MYO5C, NOSIP, NSUN4, OGFRL1, PDCD4, PDK1, PFKM, PYROXD2, RPA1, SCAMP2, SEC24D, SRP14, STAMBP, TCF7L2, TGS1, TMEM91, ZDHHC7, ZFP30

Column: 12672_2025_2985_MOESM1_ESM.pdf-74-SETD9
Genes (30): AKTIP, APEH, BACE2, BRI3BP, CATSPER1, CBR3, CDC42EP3, CDC42SE2, CFAP119, CNEP1R1, DAGLB, DENND4B, DRAM2, EBF1, ENTPD6, HLA-A, HNRNPAB, KCTD2, MBD6, MRPL21, PBX2, RNASEH2C, SETD9, SLC36A4, SMIM14, STMN3, SVBP, TMEM79, YIF1B, ZNF875

Column: 12672_2025_2985_MOESM1_ESM.pdf-83-Unnamed_1
Genes (18): AKTIP, ARHGAP32, CAMTA2, CCSER2, CDC42EP2, CLK4, CNEP1R1, COL23A1, HLA-A, KCTD2, PBX2, RGS9, RPA1, SEC24D, SETD9, SUPT4H1, SVBP, TMEM79

Column: 12672_2025_2985_MOESM1_ESM.pdf-85-mediator
Genes (17): AKTIP, ARHGAP32, CAMTA2, CCSER2, CDC42EP2, CLK4, CNEP1R1, COL23A1, KCTD2, PBX2, RGS9, RPA1, SEC24D, SETD9, SUPT4H1, SVBP, TMEM79
